Paper: PMC11381670
Gene lists read by software from the paper's tables and supplementary files (Rummagene). Names were converted to human gene symbols, whatever the organism studied; row order is not kept.

Column: MCO2-5-e715.nxml-TABLE_1-Type
Genes (25): ALKBH5 ELAVL1 FMR1 HNRNPA2B1 HNRNPC IGF2BP1 IGF2BP2 IGF2BP3 METTL14 METTL16 METTL5 PRMT5 PRRC2A RBM15 RBMX TMT1A TMT1B VIRMA WTAP YTHDC1 YTHDC2 YTHDF2 YTHDF3 ZC3H13 ZCCHC4

Column: MCO2-5-e715.nxml-TABLE_2-Modification
Genes (10): ALKBH5 FTO IGF2BP1 IGF2BP2 METTL14 METTL16 METTL3 WTAP YTHDF1 YTHDF2

Column: MCO2-5-e715.nxml-TABLE_3-Cancer
Genes (8): FTO GC HYCC1 IGF2BP1 IGF2BP3 METTL14 METTL3 WTAP

Column: MCO2-5-e715.nxml-TABLE_5-Cancer
Genes (8): ALKBH5 GC HYCC1 IGF2BP1 IGF2BP3 METTL3 WTAP YTHDC1
